Paper: PMC5064799
Source: Rummagene, which extracts columns of genes from supplementary tables. Genes are given as human symbols even where the study used another organism, and not in the table's order.

Column: 12871_2016_259_MOESM2_ESM.xlsx-GeneListOfSearchStrategies-propofol_hippocampus
Genes (40): BBS2, BBS4, BCAN, CDK5, CDK5R1, CDK5R2, CYP11A1, CYP17A1, DLX1, DLX2, EPHA5, FGF13, GLI3, GSK3B, HDAC2, HTR5A, ID4, LHX5, MAS1, MKKS, NCOA1, NF2, NKX2-1, NME1, OGDH, PAFAH1B1, PLXNA3, PTPRS, RELN, SLC71A1, SLC71A2, SRF, TP73, TSC1, UQCRQ, USP9X, XRCC1, YWHAE, ZBTB18, ZEB2

Column: 12871_2016_259_MOESM2_ESM.xlsx-GeneListOfSearchStrategies-propofol_neural_stem_cell
Genes (36): BMPR1A, FZD1, GATA2, GPM6A, HES1, HES5, JAG1, KDM1A, KIF3A, KITLG, MED12, NES, NODAL, NOG, NOTCH1, NR2E1, PAX2, PROX1, SALL4, SERINC4, SETD2, SFRP1, SFRP2, SHH, SKI, SMARCA4, SMO, SNAI2, SOX11, SOX17, SOX4, SOX9, TCF7L2, VANGL2, WNT5A, ZNF358

Column: 12871_2016_259_MOESM2_ESM.xlsx-GeneListOfSearchStrategies-propofol_neural_stem_cell_and_proliferation
Genes (29): BMPR1A, GATA2, HES1, HES5, JAG1, KDM1A, KIF3A, KITLG, NES, NODAL, NOG, NOTCH1, NR2E1, PAX2, PROX1, SALL4, SERINC4, SFRP1, SFRP2, SHH, SKI, SMO, SNAI2, SOX11, SOX17, SOX4, SOX9, TCF7L2, WNT5A

Column: 12871_2016_259_MOESM2_ESM.xlsx-GeneListOfSearchStrategies-propofol_neural_stem_cell_and_differentiation
Genes (29): BMPR1A, FZD1, GATA2, GPM6A, HES1, HES5, JAG1, KDM1A, KITLG, NODAL, NOG, NOTCH1, NR2E1, PAX2, PROX1, SERINC4, SFRP1, SFRP2, SHH, SKI, SMARCA4, SMO, SNAI2, SOX11, SOX17, SOX4, SOX9, TCF7L2, WNT5A

Column: 12871_2016_259_MOESM2_ESM.xlsx-GeneListOfSearchStrategies-propofol_neural_stem_cell_and_migration
Genes (19): GPM6A, HES1, JAG1, KITLG, NODAL, NOG, NOTCH1, NR2E1, PROX1, SETD2, SFRP1, SFRP2, SHH, SMO, SNAI2, SOX17, SOX9, VANGL2, WNT5A

Column: 12871_2016_259_MOESM2_ESM.xlsx-GeneListOfSearchStrategies-propofol_plasticity
Genes (87): ADORA1, AGT, ANAPC2, APOE, ARC, ATP2B2, BAIAP2, BDNF, CALB1, CAMK1, CAMK2A, CAMK2B, CDC20, CDC42, CDK5, CNTN2, CNTN4, CPEB3, CPLX2, CTNNA2, CTNND2, DBN1, DLG4, DMPK, DRD2, EGR1, EGR2, EPHB2, FRMPD4, GIPC1, GRIK2, GRIN1, GRIN2A, GRIN2B, GRM5, GSK3B, HRAS, HRH1, HRH2, HTT, ITPKA, JPH3, JPH4, KCNJ10, KIT, KRAS, MEF2C, MYO6, NCAN, NCDN, NETO1, NEURL1, NEUROD2, NF1, NFATC4, NPTN, NRAS, NSMF, P2RX3, PLAT, PLK2, PPP3CB, PSEN1, PSEN2, PTGS2, RAB11A, RAB3A, RAB8A, RAPGEF2, RARA, RASGRF1, RGS14, RIMS1, RIN1, S100B, SHANK3, SHISA9, SIPA1L1, SNCA, STAR, SYNGAP1, SYNGR1, SYP, UNC13A, UNC13B, YWHAG, YWHAH

Column: 12871_2016_259_MOESM2_ESM.xlsx-GeneListOfSearchStrategies-propofol_nerve_system_development
Genes (43): BDNF, CHD7, CHRNB2, CITED2, CNTNAP2, DICER1, DRD2, EGR2, EPHB1, EPHB2, ERBB3, FGFR2, GLI3, HES1, HOXA1, HOXB1, HOXB2, HOXB3, ILK, ISL1, KCNJ10, KCNQ2, NFASC, NGF, NGFR, NRP1, NRTN, NTF3, NTRK1, PAX2, PCSK5, PHOX2A, PHOX2B, PLXNA4, POU4F1, RAPGEF2, SEMA3A, SHOX2, SIX1, SMO, SOD1, TBX1, TFAP2A

Column: 12871_2016_259_MOESM2_ESM.xlsx-GeneListOfSearchStrategies-propofol_brain_development
Genes (202): ABCB6, ABR, ACAT1, ACSL3, ADGRG1, AFF2, AGTR2, AK2, AK4, AK7, ALX1, APOD, APOE, ARF4, ARRB2, ATM, ATP6V0D1, BAG3, BAG6, BAK1, BASP1, BBS2, BBS4, BBS7, BCL2L11, BCR, BDH1, BEX1, BID, BMPR2, BOK, BPTF, BRCA2, C2CD3, CA10, CADM1, CADM2, CASP2, CCNG1, CD9, CDH22, CDK5R1, CDK5RAP1, CDK5RAP2, CDK5RAP3, CITED1, CKB, CLN5, CNR1, CNTN4, CNTNAP2, COL4A1, COX17, CSK, CST3, CTNND1, CTNS, CTTNBP2, CXCR4, DCX, DDIT4, DFFB, DLX2, DMBX1, DSCAML1, ECE2, EGR2, EML1, EMX1, EOMES, EPHA7, EPOR, ESR2, FABP7, FOXC1, FOXG1, FOXJ1, FPGS, FRZB, FZD1, FZD10, FZD2, FZD4, FZD5, FZD7, FZD8, FZD9, GABRA5, GBX2, GRHL2, H3-3B, HAP1, HES5, HESX1, HMGCS1, HMX2, HNMT, HOXA2, HRH3, HSPG2, HTR6, IFT172, IGF1R, IRS2, ITGA8, JHY, KCNK3, KLHL17, LMTK1, MACO1, MACROD2, MACROH2A2, MAFB, MAP1S, MDGA1, MED1, MEN1, MET, MKKS, NAPA, NCOA6, NDUFS4, NES, NEURL1, NF1, NIPBL, NKX2-1, NKX2-2, NME7, NNAT, NODAL, NTF3, OXCT1, P2RY1, PAFAH1B1, PAFAH1B2, PAFAH1B3, PAX2, PCDH18, PCNT, PHF8, PHGDH, PITPNM1, PLXNB2, POMK, POU6F1, PPT1, PRKDC, PROX1, PSEN1, PSEN2, PTCH1, PTEN, PTPN11, PTPRG, PYGO2, RAB18, RAB3GAP1, RELN, ROBO2, RPS6KA2, S1PR1, SELENOP, SFRP1, SFRP2, SFRP4, SFRP5, SHANK3, SHARPIN, SHROOM2, SHROOM4, SIX3, SLC23A1, SLC6A11, SLC6A4, SLC7A11, SMARCA1, SNPH, SPEF2, SPHK1, SPHK2, SRR, STAR, STK36, TBATA, TBR1, TCF7, TCF7L1, TCF7L2, TGFBR2, TSPAN2, TULP3, UBE3A, UNC5C, UTP3, WNT1, XRCC5, XRCC6, ZFHX3, ZIC1, ZIC2, ZNF335

Column: 12871_2016_259_MOESM2_ESM.xlsx-GeneListOfSearchStrategies-propofol_learning_and_memory
Genes (74): ADCY8, AFF2, AMFR, ASIC1, ATAD1, ATP1A3, BDNF, CHRFAM7A, CHRNB2, CHST10, CRH, CRHBP, CRHR1, CTNS, DBH, DRD1, DRD2, DRD3, DRD4, EGFR, EGR1, EGR2, FGF13, FZD9, GALR2, GALR3, GLP1R, GM2A, GPI, GPRASP3, GRIN1, GRIN2A, GRIN2B, HRH1, HRH2, HRH3, JPH3, KCNAB1, LHX8, LRRN4, MECP2, MEF2C, NETO1, NR1D1, NTRK1, NTRK2, PAFAH1B1, PAK5, POMK, PPP3CB, PRKAR1B, PRKCG, PRNP, PTEN, PTGS2, PTPRZ1, RELN, RGS14, RIN1, S100B, SHANK1, SHANK3, SHC3, SLC11A2, SLC24A2, SORCS3, SRF, TAC1, TACR1, TH, THRA, TMOD2, VIP, ZNF385A

Column: 12871_2016_259_MOESM2_ESM.xlsx-GeneListOfDuplicatesDeleted-Gene_Symbol
Genes (412): ABCB6, ABR, ACAT1, ACSL3, ADCY8, ADGRG1, ADORA1, AFF2, AGT, AGTR2, AK2, AK4, AK7, ALX1, AMFR, ANAPC2, APOD, APOE, ARC, ARF4, ARRB2, ASIC1, ATAD1, ATM, ATP1A3, ATP2B2, ATP6V0D1, BAG3, BAG6, BAIAP2, BAK1, BASP1, BBS2, BBS4, BBS7, BCAN, BCL2L11, BCR, BDH1, BDNF, BEX1, BID, BMPR1A, BMPR2, BOK, BPTF, BRCA2, C2CD3, CA10, CADM1, CADM2, CALB1, CAMK1, CAMK2A, CAMK2B, CASP2, CCNG1, CD9, CDC20, CDC42, CDH22, CDK5, CDK5R1, CDK5R2, CDK5RAP1, CDK5RAP2, CDK5RAP3, CHD7, CHRFAM7A, CHRNB2, CHST10, CITED1, CITED2, CKB, CLN5, CNR1, CNTN2, CNTN4, CNTNAP2, COL4A1, COX17, CPEB3, CPLX2, CRH, CRHBP, CRHR1, CSK, CST3, CTNNA2, CTNND1, CTNND2, CTNS, CTTNBP2, CXCR4, CYP11A1, CYP17A1, DBH, DBN1, DCX, DDIT4, DFFB, DICER1, DLG4, DLX1, DLX2, DMBX1, DMPK, DRD1, DRD2, DRD3, DRD4, DSCAML1, ECE2, EGFR, EGR1, EGR2, EML1, EMX1, EOMES, EPHA5, EPHA7, EPHB1, EPHB2, EPOR, ERBB3, ESR2, FABP7, FGF13, FGFR2, FOXC1, FOXG1, FOXJ1, FPGS, FRMPD4, FRZB, FZD1, FZD10, FZD2, FZD4, FZD5, FZD7, FZD8, FZD9, GABRA5, GALR2, GALR3, GATA2, GBX2, GIPC1, GLI3, GLP1R, GM2A, GPI, GPM6A, GPRASP3, GRHL2, GRIK2, GRIN1, GRIN2A, GRIN2B, GRM5, GSK3B, H3-3B, HAP1, HDAC2, HES1, HES5, HESX1, HMGCS1, HMX2, HNMT, HOXA1, HOXA2, HOXB1, HOXB2, HOXB3, HRAS, HRH1, HRH2, HRH3, HSPG2, HTR5A, HTR6, HTT, ID4, IFT172, IGF1R, ILK, IRS2, ISL1, ITGA8, ITPKA, JAG1, JHY, JPH3, JPH4, KCNAB1, KCNJ10, KCNK3, KCNQ2, KDM1A, KIF3A, KIT, KITLG, KLHL17, KRAS, LHX5, LHX8, LMTK1, LRRN4, MACO1, MACROD2, MACROH2A2, MAFB, MAP1S, MAS1, MDGA1, MECP2, MED1, MED12, MEF2C, MEN1, MET, MKKS, MYO6, NAPA, NCAN, NCDN, NCOA1, NCOA6, NDUFS4, NES, NETO1, NEURL1, NEUROD2, NF1, NF2, NFASC, NFATC4, NGF, NGFR, NIPBL, NKX2-1, NKX2-2, NME1, NME7, NNAT, NODAL, NOG, NOTCH1, NPTN, NR1D1, NR2E1, NRAS, NRP1, NRTN, NSMF, NTF3, NTRK1, NTRK2, OGDH, OXCT1, P2RX3, P2RY1, PAFAH1B1, PAFAH1B2, PAFAH1B3, PAK5, PAX2, PCDH18, PCNT, PCSK5, PHF8, PHGDH, PHOX2A, PHOX2B, PITPNM1, PLAT, PLK2, PLXNA3, PLXNA4, PLXNB2, POMK, POU4F1, POU6F1, PPP3CB, PPT1, PRKAR1B, PRKCG, PRKDC, PRNP, PROX1, PSEN1, PSEN2, PTCH1, PTEN, PTGS2, PTPN11, PTPRG, PTPRS, PTPRZ1, PYGO2, RAB11A, RAB18, RAB3A, RAB3GAP1, RAB8A, RAPGEF2, RARA, RASGRF1, RELN, RGS14, RIMS1, RIN1, ROBO2, RPS6KA2, S100B, S1PR1, SALL4, SELENOP, SEMA3A, SERINC4, SETD2, SFRP1, SFRP2, SFRP4, SFRP5, SHANK1, SHANK3, SHARPIN, SHC3, SHH, SHISA9, SHOX2, SHROOM2, SHROOM4, SIPA1L1, SIX1, SIX3, SKI, SLC11A2, SLC23A1, SLC24A2, SLC6A11, SLC6A4, SLC71A1, SLC71A2, SLC7A11, SMARCA1, SMARCA4, SMO, SNAI2, SNCA, SNPH, SOD1, SORCS3, SOX11, SOX17, SOX4, SOX9, SPEF2, SPHK1, SPHK2, SRF, SRR, STAR, STK36, SYNGAP1, SYNGR1, SYP, TAC1, TACR1, TBATA, TBR1, TBX1, TCF7, TCF7L1, TCF7L2, TFAP2A, TGFBR2, TH, THRA, TMOD2, TP73, TSC1, TSPAN2, TULP3, UBE3A, UNC13A, UNC13B, UNC5C, UQCRQ, USP9X, UTP3, VANGL2, VIP, WNT1, WNT5A, XRCC1, XRCC5, XRCC6, YWHAE, YWHAG, YWHAH, ZBTB18, ZEB2, ZFHX3, ZIC1, ZIC2, ZNF335, ZNF358, ZNF385A
